Source: Rummagene, which extracts columns of genes from supplementary tables. Genes are given as human symbols even where the study used another organism, and not in the table's order.

Genes (518): A1CF, ABCA1, ABCA13, ABCA3, ABCD3, ABL1, ACACA, ACTN2, ACTN4, ADGRV1, ADK, AFDN, AGO1, AKAP9, AMFR, ANKIB1, ANKRD36, ANKS1A, APBB2, APOB, AQR, ARB2A, ARHGAP24, ARHGAP29, ARID1A, ARID1B, ARL6IP5, ARMCX3, ASAP2, ASH1L, ATP2A2, ATP2B1, ATP2C1, ATR, ATXN3, AUP1, AVEN, BCAR3, BCAS1, BCL10, BDH2, BHLHE22, BLTP2, BMP5, BORCS5, BPTF, BRAF, BRD2, BTN2A1, BTN2A2, C1orf56, C7, C9orf78, CACNA1E, CACNA1I, CAPRIN2, CARD10, CARNMT1, CCDC91, CCN6, CCNL1, CCNYL1, CD46, CDK14, CDK16, CEMIP, CEP164, CHD6, CHD8, CHM, CHN2, CHRNA3, CLDN16, CLEC16A, CLOCK, CLSTN3, CNGB1, CNKSR2, CNOT4, CNOT6L, CNPY3, COL14A1, COL27A1, COL28A1, COL5A2, COL6A6, COPB2, CPOX, CREB1, CREBZF, CRYBG2, CSNK2A2, CTNND2, CTSC, CUBN, CUX1, CYP2R1, CYP51A1, DAP3, DAPP1, DCAF17, DCUN1D4, DDC, DDX55, DHODH, DHX36, DHX37, DIP2C, DKC1, DLX2, DNAJC13, DOCK8, DOP1B, DRICH1, DST, DYNC1H1, DYNC1I1, DYSF, ECD, ECE2, EFEMP1, EFR3A, EGFR, EHBP1, EHHADH, EIF2S1, EIF3J, EIF4E3, EIF4G3, ELMOD2, EMB, EMSY, ENTPD1, ENTPD5, EPC1, EPCAM, ERC1, ERICH6B, ETV6, EXOC2, F2RL3, FAAP20, FAF1, FAM120C, FAM149B1, FAU, FBXW11, FERRY3, FFAR2, FGD4, FMN2, FMNL1, FNDC3A, FOXP1, FOXP2, FPR3, FRY, FUNDC1, FZD1, GABPB2, GALNT5, GASK1B, GATAD1, GBE1, GCLC, GIGYF1, GIPR, GM2A, GMNC, GNAS, GRIPAP1, GSDMD, GSPT1, GTF2F2, GTPBP10, GZF1, H1-5, HACE1, HAX1, HCAR2, HHAT, HHLA2, HLA-DPB1, HMCN1, HNF4A, HNMT, HNRNPC, HNRNPU, HOOK3, HOXA10, HOXD8, HPS3, HPS5, HS6ST3, HSD17B14, HSD17B7, HSPG2, HTR2B, IFITM2, IGSF3, IL31RA, IL6R, ILF2, IMPG1, INAVA, INTS1, IPO5, IQSEC2, IRS2, ITGA10, ITGA8, ITPR1, JCAD, JMJD1C, JTB, JUNB, KALRN, KARS1, KAT6B, KCNE4, KCNMA1, KDM7A, KIF11, KIF13A, KIF5B, KIFC1, KLF11, KLF17, KLHL27, KPNA2, KRIT1, KRT1, KRT10, LAMA3, LAMA4, LBR, LCN2, LEF1, LEKR1, LHFPL7, LNP1, LRCH1, LRP10, LRP2, LTBP4, LYST, LZTS2, MAD1L1, MAGEE1, MAP3K7, MAP7D1, MAPK8IP3, MARCKS, MBD4, MBTPS2, MCL1, MDM2, MED12L, MED15, MEGF10, MESD, MID1, MMP16, MOB2, MR1, MRPL1, MTPAP, MTR, MUS81, MYBL2, MYC, MYH14, MYO5A, MYO9B, MYT1L, N4BP2L2, NAAA, NACA, NALF1, NAP1L5, NASP, NBAS, NBEA, NCAPD2, NCDN, NDUFAF5, NECTIN2, NECTIN4, NFAT5, NFATC4, NFIA, NFIX, NFKBIZ, NIPSNAP2, NKPD1, NLRP3, NME5, NOP58, NOVA1, NPM1, NPNT, NR2F2, NUDT9, OCA2, ONECUT2, OTX1, OVOL3, PARP11, PBLD, PBRM1, PCDH15, PDLIM3, PEG10, PERP, PEX1, PHF10, PHF8, PHKA1, PIGL, PIM1, PKHD1L1, PLCB4, PLD2, PLEKHA3, PLEKHG5, PLEKHG7, PLK2, PNMA1, PNPT1, POMP, PPFIBP1, PPHLN1, PPM1B, PPP1R10, PPP1R15B, PPT1, PRELP, PREPL, PRKAG2, PRKCH, PRKD3, PRKN, PRMT3, PRMT6, PRPF38B, PRR3, PRSS1, PRUNE2, PSMD11, PTPN14, PTPN4, PTPRC, PTPRK, PUM2, QKI, QRSL1, RAB13, RAB29, RAB3GAP2, RABL6, RAPGEFL1, RBL2, RBM33, RBM45, RELCH, RERG, RGS3, RGS6, RIC8B, RIN3, RO60, ROBO1, RPGRIP1L, RPS6KA3, RRAS2, RUNX1, SAAL1, SANBR, SCAF4, SDHB, SEC24D, SEC31A, SEC63, SELENOH, SEMA4A, SERTAD4, SETD2, SFXN5, SH2D3A, SIGLEC9, SIPA1L2, SIRT1, SIX3, SKIDA1, SLAIN2, SLAMF1, SLC11A2, SLC12A2, SLC22A16, SLC25A29, SLC2A7, SLC35G2, SLC36A1, SLC40A1, SLC4A3, SLC5A11, SLC7A10, SLTM, SMAP2, SMCHD1, SMURF1, SNX11, SNX20, SOD2, SP3, SPTBN5, SRGAP3, SRP14, SRPK2, SRPX, SRRT, SRSF7, ST6GALNAC5, ST7, STEAP2, STK38, STK4, STT3B, SUCLG1, SUGP2, SUPT20HL1, SUSD2, SYF2, SYNJ2, TAF1, TAOK2, TAS1R1, TAX1BP1, TBC1D13, TBL1X, TBR1, TCF4, TECPR2, TENT5A, TET2, TFAP2B, TG, TGFB1, TGFB2, TGFBR1, THADA, THOC3, TIAL1, TMC6, TMCC1, TMED9, TMEM165, TMEM248, TMEM254, TMEM63A, TMEM63B, TMX2, TOM1, TP53, TP73, TPK1, TPM1, TRAPPC9, TRDMT1, TRERF1, TRIM33, TRPV4, TSC1, TTC19, TTC39C, TTLL5, TTLL9, TTYH3, TULP3, TXNIP, UACA, UBE2Q2, UGT2A3, URI1, USP10, USP34, USP37, USP40, UTRN, VAV3, VCF1, VEGFA, VEGFC, VIM, VPS13A, VPS33B, WDR12, WDR19, WDR27, WDR36, WNK1, WRN, WWTR1, YBX3, YEATS2, ZBTB41, ZCRB1, ZDHHC11, ZDHHC11B, ZEB1, ZFP36L2, ZFYVE9, ZMYND8, ZNF292, ZNF367, ZNF518B, ZNF529, ZNF678
Column: pone.0210891.s006.xlsx-Diag_N19_indels-Genes
Caption: NEONAB data variants, filtered.(XLSX)  Click here for additional data file

Genes (584): AASS, ABCC1, ABCD3, ABCF2, ACIN1, ACOXL, ACSL1, ACSL5, ACTN2, ACTR3, ADAM9, ADAMTS2, ADAMTSL3, ADAR, ADCY9, ADGRV1, AFF1, AFF3, AGO4, AGPS, AKAP8L, AKAP9, ALDH7A1, ANAPC1, ANGEL2, ANKIB1, ANKRD1, ANKS1A, ANXA11, APP, APPL1, AQR, ARAP1, ARF6, ARHGEF7, ARHGEF9, ARID1A, ARID1B, ARMH3, ARPC5L, ASCC3, ASH1L, ASXL2, ATM, ATP2B2, ATP2C1, ATR, ATRX, ATXN2L, ATXN3, B4GALNT4, BBS9, BCAM, BCAR3, BHLHE22, BIRC6, BLTP1, BLTP2, BORCS5, BRAF, BRD4, BRSK1, BRWD3, BTN2A1, BZW2, C1R, C20orf96, C6, C6orf62, CABIN1, CACNA1E, CAMKMT, CARD10, CARD11, CASP10, CASR, CBL, CC2D1B, CCAR1, CCDC28B, CCDC30, CCDC88C, CCNT1, CD46, CDC14B, CDC42BPG, CDH13, CDH23, CDH5, CDK13, CDKAL1, CDV3, CELSR2, CEP164, CEP95, CFL2, CHGA, CHIT1, CHKA, CHM, CHN2, CHP1, CHRM3, CILP2, CLCF1, CLPX, CNIH4, CNOT11, CNOT9, CNPY3, COG5, COL14A1, COL1A1, COL1A2, COL27A1, COL4A5, COL5A2, COL5A3, COL9A1, COPA, COPS5, COPS7B, COX11, CPEB2, CPSF6, CREBBP, CRTAP, CRTC1, CSH2, CSKMT, CSNK1G3, CSTF2T, CTSF, CUL4B, CX3CL1, CXCL5, CXXC1, CYB5R2, CYB5R4, DAB2IP, DAP3, DAPP1, DCP1B, DCPH1, DDR1, DDX27, DDX55, DENND4C, DHODH, DHX37, DICER1, DLC1, DLG5, DLX6, DNAH2, DNAI3, DNAI4, DNAJC13, DNHD1, DOCK3, DPAGT1, DPP6, DRICH1, DUSP16, DYNC1I1, EFEMP1, EFHB, EGR1, EHBP1, EIF3J, EIF4G3, ELF3, ELF4, ELMO2, ELMOD3, EMB, EMC7, EMP1, EMSY, EP400, EPC1, EPCAM, EPS15L1, ERGIC2, ERICH6, ETV7, FAF1, FAM194C, FBN1, FCHSD2, FCRL3, FDFT1, FERMT2, FERRY3, FGFR3, FIP1L1, FKBP3, FLT1, FMNL1, FN1, FNDC3B, FOXP1, FOXP2, FREM2, FRMPD3, FUBP1, FUZ, GAL3ST2, GALC, GALNT5, GCH1, GDI1, GDNF, GFOD1, GFRA2, GIGYF2, GIPR, GLCCI1, GNL2, GNS, GOLGA6L2, GOPC, GOSR2, GRIP2, GRM1, GTF2F2, GTF3C1, GYG1, GZF1, H1-7, H3C7, HAND2, HAPLN1, HBP1, HDAC8, HEATR1, HEATR6, HECTD4, HIC2, HLA-DRB1, HOOK3, HSPG2, HUWE1, IGFBP7, IL7R, IMMT, INHBA, INPP5B, INTS9, IPO9, IQCE, IRS1, IRX4, ITCH, ITGA2, ITIH2, JCAD, JMJD1C, JTB, KATNBL1, KCNN3, KCNQ3, KDM4C, KHDC4, KIAA0319, KIAA1217, KIF21A, KMT2D, KMT2E, KRT1, KRT10, KRT83, L3MBTL1, LACC1, LAMC2, LDHB, LEKR1, LHFPL4, LIG1, LMOD2, LRIG2, LRP10, LRP2, LRP8, LRRC40, LRRC69, LTN1, MAGEE1, MALSU1, MAMLD1, MAN1B1, MAN2A2, MAP2K2, MAP2K3, MAP3K1, MAP3K5, MAPK10, MARCKS, MASP1, MAX, MBD4, MBTPS2, MCM3AP, MCRIP1, MECP2, MED12, MED12L, MED13L, MEF2C, MEGF10, MESD, METTL23, MINK1, MLLT3, MLXIP, MMP16, MMP8, MPDZ, MRE11, MSL1, MST1R, MTCH2, MTMR3, MTOR, MTPAP, MTRF1, MTRR, MYL6, MYO1F, NALF2, NAMPT, NAP1L2, NAP1L3, NAV2, NCAM1, NCAPD3, NCKAP1, NCOA3, NDUFAF5, NECTIN2, NECTIN4, NEK1, NFIB, NIPBL, NLN, NLRC5, NLRP6, NLRP7, NOP58, NOTCH4, NPR3, NR2F2, NRAP, NRK, NRXN1, NSD3, NT5C2, NUBP1, NUDT5, NUP214, NUP88, OAS1, OAT, OAZ1, OBSCN, OCA2, OPLAH, OTOA, PABPC3, PACRG, PBLD, PBX1, PCDH15, PCDH17, PCDH8, PCNT, PCSK9, PDAP1, PDE2A, PDS5B, PDZD2, PEG10, PELI1, PGC, PHLPP2, PICK1, PIEZO1, PIGS, PKD2, PKHD1L1, PLA2R1, PLD2, PLEKHG1, POGZ, POLA1, POLDIP3, POLE3, POMP, POU2F1, PPM1E, PPP1R9B, PRB3, PRDM2, PRDM5, PRDM8, PRKCSH, PRKN, PROSER1, PROSER3, PRPF3, PRPF40A, PRUNE2, PTPN12, PTPN14, PTPRC, PTPRQ, PTPRT, PTTG1IP, PYM1, QKI, RAB13, RAB28, RABEP1, RABGAP1L, RAD51, RAI1, RAP1GAP, RARS2, RB1, RBFOX1, RBL2, RBM23, RBM45, RBPJL, RCBTB1, REC8, RELCH, RFX8, RGP1, RIC8B, RNF213, RNGTT, ROBO2, ROCK1, ROR2, RPA2, RPAIN, RPL3, RPS6KC1, RRAS2, RRP1B, RSPH4A, RUBCN, RUNX1, SACK1D, SASH1, SEC63, SERPINB6, SERPING1, SETD1B, SFTPC, SFXN5, SIDT2, SIPA1L3, SKIC3, SKIDA1, SLC25A13, SLC25A3, SLC35F5, SLC38A2, SLITRK5, SMAD5, SMU1, SNAP91, SNAPC4, SNRK, SNX17, SNX8, SOBP, SOS1, SOS2, SP4, SP8, SPEM2, SRGAP3, SRP14, SRPK2, SRSF7, SSNA1, SSRP1, ST7, ST8SIA2, STK39, STMND1, SUCLG1, SUGP2, SUMO3, SUZ12, SYNE1, TAF1, TAF1B, TALDO1, TARBP1, TAS1R1, TBC1D4, TCF25, TEAD1, TENT4B, TESPA1, TET2, TFAP2B, TFG, TGFB2, THBS1, THOC2, THRB, THSD7B, TMED9, TMEM60, TMPRSS15, TMPRSS6, TMTC3, TNFRSF9, TNN, TNNT3, TNPO1, TNS3, TOP2B, TP53BP2, TP53INP1, TPK1, TRAPPC9, TRIM51, TRIM52, TRIO, TRPV5, TSHZ3, TSPAN4, TTC39B, TTC39C, TTC8, TTLL9, TXNIP, TXNRD1, UBALD2, UBASH3A, UBE2R2, UBL3, UBR2, UBR3, UGGT1, USP13, USP25, USP28, VEZF1, VEZT, VPS13A, VPS33B, VPS54, WAC, WASHC4, WDR13, WRAP53, WRN, WWP2, WWTR1, XAB2, YBX3, YTHDF3, YWHAE, YY1, ZBTB41, ZC3H14, ZCCHC10, ZFR, ZIC3, ZIC5, ZMYND8, ZNF253, ZNF281, ZNF703, ZNF93, ZP3, ZSCAN23
Column: pone.0210891.s006.xlsx-Diag_N20_indels-Genes
Caption: NEONAB data variants, filtered.(XLSX)  Click here for additional data file

Genes (507): A1CF, ABCB11, ABCC9, ABCF2, ABRACL, ACBD5, ACVR1, ADAM9, AGFG2, ALDH7A1, ALG3, ALMS1, AMOTL1, ANGEL2, ANKRD1, ANKRD49, ANKS1A, ANTXRL, ANXA7, APOH, AQP4, AQR, ARFGEF2, ARHGEF26, ARHGEF6, ARHGEF9, ARID1A, ARID1B, ARID4B, ARMC6, ARV1, ASAH1, ASAH2, ASAP2, ASPH, ATF6B, ATF7IP, ATL2, ATOSA, ATP2A2, ATP2B1, ATP6V1G3, ATR, ATRN, B3GALNT2, B3GLCT, B4GALT5, BAG1, BCL10, BCLAF1, BDH2, BEND7, BLTP1, BLTP2, BMP2K, BRD2, BRD9, C1S, C2CD5, CACNA1E, CACNA1I, CADM1, CAPN2, CASP10, CASQ2, CBL, CBLL1, CBX4, CCDC30, CCDC73, CCDC86, CCDC88C, CCNH, CCNL1, CCNT1, CD1B, CD46, CD55, CDC42BPA, CDX1, CECR2, CENATAC, CEP57, CFH, CFL2, CHCHD2, CHD2, CHD7, CHGA, CHN2, CHRM3, CHRNG, CITED2, CLEC7A, CNKSR2, CNOT6L, COPS5, COPS6, COPZ1, CPSF6, CRACD, CSKMT, CSNK1A1, CSTF2T, CTAG1B, CTNND1, CTNND2, CTSO, CUBN, DAGLB, DAP3, DAPK1, DARS1, DDX50, DDX60L, DENND4C, DERL2, DHX8, DKC1, DLAT, DLC1, DNAI2, DNAJC13, DNM1L, DNMT1, DOCK10, DOCK8, DOP1B, DSE, DSP, DZANK1, EEA1, EFHB, EFR3B, EHBP1, EIF2S1, ELOVL5, ELP1, EMB, EP300, EPRS1, ERAP2, ERBB3, ERC1, ERCC6, ERLIN2, ERO1A, ERP27, ETFDH, EVI5, EXOC6B, EXOSC1, EZH1, FAH, FANCL, FASTKD2, FAU, FBN1, FBXL3, FBXO9, FCHSD2, FDFT1, FERRY3, FHDC1, FIG4, FMR1, FN1, FOXP1, FOXP2, FRAS1, FRY, FUS, GABPB2, GABRR2, GALNT10, GALNT5, GATA3, GDI2, GHDC, GIGYF2, GLCCI1, GLP1R, GLYATL1, GNPTAB, GPATCH11, GRIK2, GTF2H3, GTPBP4, GZF1, H1-3, HACD4, HADH, HDAC2, HDDC2, HDGFL2, HDLBP, HEATR1, HEATR6, HELQ, HIVEP1, HLA-C, HLA-DPB1, HRG, HSP90AA1, HTR2B, HTT, IARS2, ICMT, IDH1, IGFBP7, IL7R, INHBA, INPP5B, INSIG2, INTS9, IPO5, IQCB1, IQGAP3, ITIH2, ITK, JAG1, JARID2, JCAD, JTB, KARS1, KAT6A, KAT6B, KCNAB1, KCND3, KDM5A, KDM5B, KDM7A, KIAA0319, KIF13A, KIF21A, KIF2A, KLF11, KLF7, KLRC1, KMT2C, KMT2E, KNOP1, LAMA3, LAMA4, LBR, LDHB, LEF1, LHX9, LIG3, LIN9, LIPA, LMBRD1, LNPEP, LPIN1, LRP10, LRP2, LSM14A, LTN1, LTV1, LZTS2, MAGI1, MAN2A1, MAP3K5, MAP4K5, MAP6, MAPKAP1, MARCO, MASP1, MBD4, MCL1, MCM3AP, MCM6, MCUR1, MDN1, MED12L, MESD, MEX3A, MFSD8, MIA2, MIA3, MKI67, MMEL1, MMP16, MMUT, MON1B, MORC2, MR1, MROH9, MRPL1, MRPL13, MSL1, MTERF1, MTMR10, MTMR14, MTRR, MUS81, MYH9, MYO1F, MYO5A, NAA16, NALF1, NBN, NCAPD3, NCOA3, NDUFAF5, NDUFAF7, NEIL3, NF1, NFIB, NFKBIZ, NFU1, NIPBL, NMD3, NOL10, NPR3, NR4A3, NRBP1, NSMAF, NUDT5, NUP153, NUP37, NUP62, NUP85, OAS1, OGT, OPCML, OR10A7, OR2B3, PABPC1, PAFAH1B1, PALLD, PARN, PAXIP1, PBLD, PCBP2, PCDH7, PEX7, PGBD4, PHF8, PICALM, PIGX, PKD2, PLCH1, PLK2, POLDIP3, POLR3E, POP1, PPFIBP1, PPP1R18, PPP2R2B, PPP3CB, PRKAG2, PRPF40A, PRR11, PRR3, PRUNE2, PTPN14, PTPN6, PTPRD, PTTG1IP, PUM2, PUS10, QKI, RAB3B, RAB3GAP2, RABGAP1L, RAP2A, RASGEF1B, RB1, RBL2, RBM33, RCN2, REM2, RGS7, RILPL1, RIPOR2, RNASEH2B, RNF145, RNF213, RNF217, ROCK1, RPA2, RPL12, RPL3, RPS6KB1, RPUSD3, RUBCN, RUNX2, SCFD1, SCGB1D2, SDHC, SEC14L1, SEC23B, SEC23IP, SEC31A, SELP, SEPSECS, SERF1B, SETX, SGCE, SGIP1, SKIDA1, SLAIN2, SLC11A2, SLC12A2, SLC17A4, SLC18B1, SLC30A7, SLC36A2, SLFN12L, SLK, SMARCA2, SMC3, SMG7, SMYD3, SNX1, SNX10, SNX27, SORT1, SOS2, SPATS2L, SPG7, SRBD1, SREBF2, SRGAP3, SRP14, SRSF7, SSH1, STAP1, STK38, STXBP1, SUCO, SULT1A1, SUMO3, SUPV3L1, SWAP70, SYNE1, SYT10, SYT7, TAF1, TCF12, TCF20, TET2, THADA, TIMELESS, TIPARP, TJP2, TM2D1, TM9SF3, TMEM131, TNRC6B, TNRC6C, TOB1, TOM1, TOP3A, TP53BP1, TP53BP2, TP53INP1, TPR, TRANK1, TRDMT1, TRIP11, TSC22D1, TSEN54, TSKU, TSPAN8, TSPOAP1, TTBK2, TTC39C, TTC5, TTC8, TTN, TXNIP, TXNRD1, UBA3, UBAC2, UBE2Q2, UBE3C, UBE4A, UBR3, UGP2, ULK4, UNC80, USO1, USP48, VCF1, VPS13A, VPS4B, VRK2, WDFY3, WDR11, WDR12, WDR19, WDR64, WWTR1, YBX3, YTHDF3, ZBTB10, ZBTB41, ZDHHC11B, ZEB1, ZFP36L2, ZMYM4, ZMYND8, ZNF367, ZNF653, ZSCAN9
Column: pone.0210891.s006.xlsx-Diag_N21_indels-Genes
Caption: NEONAB data variants, filtered.(XLSX)  Click here for additional data file

Genes (527): A2ML1, AASS, ABCA13, ABCC9, ABL1, ACSL1, ACSS2, ACTA1, ACVR1, ADAM10, ADAMTS6, ADGRE1, AFDN, AFF3, AGPS, AIM2, AKAP9, AKT1, AMN1, ANKRD1, ANKRD44, ANKRD49, AP4M1, APLP1, APOBEC3H, AQR, AR, ARHGEF40, ARID1A, ARID1B, ARID3B, ARIH1, ARK2C, ARL3, ARNT, ASAP2, ASCC3, ASH1L, ASXL1, ATF7IP, ATP2B2, B4GALT5, B4GALT6, BCAM, BCL9, BHLHE22, BICDL2, BIRC6, BLTP2, BNIP3L, BORCS5, BPTF, BRD1, BRSK1, BRWD1, C14orf132, C22orf42, C2CD4D, C2CD5, C6, CABP5, CACNA1I, CAD, CALB2, CAMK4, CAMKMT, CAPZA2, CARNMT1, CASP8, CAST, CC2D1A, CCDC3, CCDC50, CCDC88A, CCDC88C, CCDC91, CCER2, CCNT2, CD46, CDH13, CDH22, CDH23, CFAP36, CFL2, CFTR, CHD7, CHEK2, CHM, CHMP4B, CHN2, CHP1, CHRNG, CLCNKA, CLEC7A, CNDP1, CNGB1, CNKSR2, CNNM2, CNOT2, CNOT6L, CNR1, CNTN1, COL23A1, COL28A1, COL6A6, COPG2, CPA2, CPS1, CPSF4, CRACR2A, CRYBG1, CSNK1G3, CXXC1, DAB2IP, DCAF17, DDX27, DDX3X, DDX60L, DENND3, DHX37, DIAPH1, DLG5, DLX2, DNAH11, DNAI3, DNAI4, DNER, DNM1L, DOCK3, DOCK4, DOP1B, DRD3, DST, DYNC1I1, EBAG9, EFEMP1, EGR1, EGR2, EIF3J, EIF4B, EIF4G3, EMB, EML6, EMP1, ENOSF1, ENSA, EOGT, EPB41, EPHA10, EPS8, ERC1, ERCC6, ERCC8, ERO1A, EWSR1, EYA2, FAF1, FANCL, FBXW11, FCRL2, FCRL3, FDFT1, FFAR2, FLG2, FNDC3B, FOXF2, FOXG1, FOXP1, FOXP2, FREM2, FXYD3, GABPB2, GALNT5, GALNT7, GBE1, GFRAL, GHRHR, GIGYF1, GIGYF2, GIPR, GJA8, GLCCI1, GLI2, GLP1R, GMNC, GNB3, GNS, GOSR2, GPR25, GPR37L1, GRIK2, GRIP1, GSPT1, GSX1, GYG1, GZF1, H6PD, HAVCR1, HCRT, HEATR6, HEBP1, HERC1, HEY2, HHAT, HIBCH, HMCN1, HNF4A, HNRNPU, HSD17B7, HSP90AA1, HTR2A, IFFO1, IFT81, IGF1R, IGF2BP1, IL33, INAVA, INPP5B, INTS3, IPO9, IQCE, IRS2, IRX4, ISM1, ITGA10, ITGA11, ITIH2, ITPR3, JAK3, JCAD, JMJD1C, KAT6B, KCNMA1, KCNQ3, KDM5A, KDM6B, KIF1B, KIF21A, KMT2D, KRT1, KRT83, KRTAP10-12, LAMA2, LBR, LCE1D, LCTL, LEKR1, LHX9, LIPA, LRCH1, LRMDA, LRP8, LRRC69, LSM14A, LSS, LTBR, LYPD3, LYST, MAGEE1, MAML3, MAP7, MAPK8IP3, MAPKAPK5, MCL1, MCM9, MDFI, MDFIC, MDM4, MECP2, MED12L, MEGF8, MICAL3, MIS18BP1, MLLT11, MLLT3, MMADHC, MMP12, MMP14, MRPL9, MSH6, MTMR11, MUC13, MUC5AC, MYC, MYCBP2, MYH14, MYH9, MYL6, MYO10, MYO18A, MYO5A, MYO5B, NADK, NALF1, NAV2, NCAPD2, NCAPG2, NCDN, NCOA3, NECTIN2, NFATC3, NFKBIZ, NIPBL, NKPD1, NLRP3, NME1, NOS1, NOVA2, NPAS3, NPR1, NR4A3, NRBP1, NRG2, NRK, NRP2, NTNG1, OGA, OSBPL9, OTX1, OXCT1, OXSR1, PARD3, PARP11, PATJ, PBLD, PCDH12, PCDH15, PCM1, PCSK9, PDAP1, PDE2A, PDE8A, PEG10, PELI1, PERP, PEX11B, PGC, PHC3, PHF20, PHF23, PITPNM3, PKP2, PLCD3, PLEKHA5, PLEKHG5, PLEKHO1, PLPPR2, PNISR, PODXL, POMP, POU3F1, POU5F1B, PPIL2, PPM1B, PPP1R12A, PRB2, PRG4, PRMT8, PRPF40A, PRR12, PRR19, PRUNE2, PSME4, PSMG1, PSPC1, PTCH1, PTPN6, PTPRC, PTPRN2, PTPRZ1, PUM2, PXK, QKI, RAB1B, RAB21, RAD51AP1, RAI1, RALGAPA2, RALGAPB, RAP1GAP, RBL2, RBM23, RBM5, RBMXL1, RERG, RESF1, RFPL4AL1, RGS9BP, RIMKLB, RNF217, ROCK1, ROCK2, RPA2, RPH3A, RSBN1, RSPO1, RSRC1, RTCA, RUNX2, RYR1, S100A16, SCFD1, SCN10A, SCN9A, SDHB, SEC63, SELENOH, SEPSECS, SGCE, SGIP1, SH3PXD2A, SIGLEC9, SIRT1, SLC12A2, SLC19A1, SLC22A16, SLC23A2, SLC25A13, SLC25A29, SLC2A3, SLC7A2, SLITRK5, SLTM, SLU7, SMARCA2, SNAP25, SNORC, SNRNP70, SNRPD2, SNX10, SNX27, SOS1, SOS2, SOX11, SP8, SPG11, SPMAP2, SPTLC3, SPTSSB, SRD5A2, SREBF2, SRGAP3, SRP14, SRRT, SSRP1, ST7, ST8SIA6, STAT1, STC1, STIM1, STMN1, STON2, STRN, SUCO, SYNE1, SYT10, TAF1, TBC1D23, TBP, TBXAS1, TCHH, TENT4A, TENT4B, TGFB1, TGFB2, TGFBR2, THAP11, TIE1, TMCC1, TMEM229A, TMEM86A, TNNT1, TNPO1, TNPO3, TNRC6B, TNS3, TOM1, TOM1L2, TOP2B, TOP3A, TP53, TP53I13, TPR, TPRN, TRAPPC9, TRPC1, TRPM3, TRPV4, TSHZ3, TTC8, TTLL9, TTYH3, TUBB4B, TXNIP, TYW1B, UBE2R2, UBR1, UBR3, ULK4, UNC80, USH2A, VANGL2, VCF1, VEGFA, VEZF1, VPS33B, VRTN, WASHC4, WDR36, WDR64, WDR72, WNK1, WRN, XKR5, YBX3, YY1, ZBTB10, ZBTB24, ZFYVE16, ZIC5, ZMYND8, ZNF23, ZNF367, ZNF425, ZNF529, ZNF541, ZNF845
Column: pone.0210891.s006.xlsx-Diag_N27_indels-Genes
Caption: NEONAB data variants, filtered.(XLSX)  Click here for additional data file

Genes (547): AASS, ABCG2, ABI2, ABL1, ABL2, ACAT1, ACSL1, ACSL5, ADAM10, ADAM12, ADAM15, ADAM9, ADCY6, ADGRV1, AFDN, AFF1, AGPS, AGR3, AIM2, AKAP9, ALDH1A1, ANK2, ANK3, ANKIB1, ANKRD53, ANTXRL, AP4M1, APAF1, APC, APIP, APP, ARHGAP30, ARHGEF11, ARHGEF26, ARL6IP5, ARPC5, ASH1L, ASNSD1, ATAD2, ATG2B, ATL1, ATP2A2, ATP2B1, ATP2C1, ATR, ATRNL1, ATXN1, AUTS2, B4GALNT4, BAIAP2L2, BDP1, BIRC2, BLTP2, BMPR1B, BNIP3L, BRCA2, BRSK1, BRWD3, BTN2A1, BTNL9, BZW2, C16orf96, C1R, C2CD4D, C4orf50, C9orf78, CACNA1E, CACNA1S, CACNA2D3, CAPZA2, CARD11, CASK, CASP10, CCDC47, CCDC73, CCDC88A, CCNL1, CCNT1, CCNYL1, CD55, CDC73, CEBPZ, CFH, CHD2, CHN2, CIT, CLASRP, CLCNKA, CLPX, CNDP1, CNKSR2, CNOT1, COL18A1, COL1A2, COL5A2, COPB2, COPS5, COPS7B, CPSF6, CRTC1, CSF2RB, CSMD3, CSNK2A2, CTDP1, CTNNB1, CTNND1, CUBN, CXXC1, CXorf66, DAB2IP, DAP3, DARS1, DARS2, DCAF17, DCAF8L2, DCC, DCTN2, DCTN4, DDIT4, DDX3X, DDX60L, DEK, DENND4B, DGAT1, DHX29, DIP2A, DLC1, DLL3, DMD, DMXL1, DNAJC1, DNAJC13, DNAJC7, DNAL1, DOCK10, DOP1B, DPP10, DRICH1, DUS3L, DYNC1I1, DYRK1A, EBAG9, EFR3A, EGLN1, ELMO2, ELMOD2, EMB, EMC2, ENOSF1, EP300, ESCO1, ETFDH, EWSR1, FAM120C, FAM149B1, FAM50B, FAU, FBRS, FBXL3, FHIP2A, FKBP7, FOXP2, FRYL, FSD1L, FTSJ3, FUBP1, FUNDC1, FUZ, FXYD3, GABPB2, GALNT5, GDNF, GFRA2, GIGYF1, GIGYF2, GLCCI1, GLIS3, GOLGA4, GON4L, GRIK2, GRIN1, GSPT1, GTF3C3, GZF1, HADH, HAX1, HDGFL1, HEATR6, HERC4, HIVEP1, HMCN1, HNRNPA0, HNRNPH1, HOOK1, HOOK3, HOXD13, HR, HSD17B14, HSD17B7, HSPA4, HTR2B, HUWE1, IFFO2, IFT122, IGFBP7, IKBKB, IL27, IMPG1, INAVA, INTS1, IQCB1, IQCE, IQCJ-SCHIP1, IQGAP1, IQGAP3, IRF6, IRX4, ITGA2, ITGA8, ITK, IVNS1ABP, JAG1, JCAD, JMJD1C, JTB, JUN, JUP, KARS1, KASH5, KCNJ10, KCNN3, KDM7A, KIAA0586, KIF13A, KIF1B, KIF21A, KIF2A, KIFBP, KLHL17, KLHL27, KMO, KMT2E, KRT10, KRT27, LAMA4, LARS1, LEKR1, LHFPL3, LHFPL7, LIAS, LMAN1, LMNB2, LRBA, LRIG2, LRMDA, LRP10, LRRK2, LSM12, LTN1, LYST, MAD1L1, MAD2L2, MAGEC1, MAGI2, MALRD1, MAMLD1, MAN1B1, MAP2K6, MAP3K21, MAP7D1, MAPKAP1, MBD4, MBNL1, MCL1, MED12L, MEIS1, MERTK, MESD, METTL23, METTL8, MLLT3, MMP26, MNDA, MOB2, MPZL1, MS4A2, MTMR11, MTMR3, MUS81, MXI1, MYBPC1, MYCBP2, MYH14, MYO1F, MYO9B, MYRFL, N4BP2L2, NAA16, NACC2, NBAS, NCAPD3, NDUFS1, NECTIN2, NECTIN4, NEIL3, NFAT5, NFIX, NLRP2B, NME1, NOC3L, NOL4L, NOM1, NOP56, NPHS2, NR1I3, NR2F2, NRG1, NSD3, NSUN5, NUP214, ONECUT2, OR10A5, OXCT1, OXR1, P3H2, PAK3, PAX5, PAXIP1, PBRM1, PCCA, PCDH11X, PCDH15, PCDH18, PCDH7, PCSK9, PDE4D, PDLIM3, PERP, PEX11B, PEX7, PGC, PHF23, PHF8, PHIP, PHRF1, PIEZO2, PIGL, PIK3C3, PKD1, PLCB1, PLCB2, PLD2, PLEKHG5, PLEKHG7, PLEKHM1, PLK2, POLB, POLH, POMP, POT1, POU6F2, PPFIBP1, PPM1E, PPP1R9B, PPP3CA, PQBP1, PRDM2, PRKCH, PRKN, PRRC2C, PRRG1, PSTPIP2, PTEN, PTPN14, PTPN2, PTPRC, PTTG1IP, PUM2, RAB13, RAB23, RAB29, RAB3GAP2, RAB7A, RALGAPA2, RANBP2, RBL1, RBL2, RBM10, RBM33, RBM39, RBM46, RBMXL1, REEP4, REN, RESF1, RIC8B, RIN2, RNF122, RNF130, RNF185, RNGTT, ROBO1, ROCK1, RPL10, RPL3, RPS25, RTTN, RUNX2, RUNX3, RYR2, SAAL1, SALL1, SCAF1, SDHC, SEC24D, SERPING1, SETD1B, SF3B1, SFSWAP, SFTPC, SFXN5, SH2D1B, SHPRH, SLAMF1, SLC12A2, SLC16A4, SLC19A1, SLC24A1, SLC25A13, SLC35F5, SLC7A2, SLC9A9, SLTM, SMARCA2, SMARCA4, SMARCA5, SMCHD1, SNX10, SNX20, SNX3, SP8, SPECC1, SREBF1, SREBF2, SRMS, SRP54, SRPK2, SRSF7, SSH1, SSRP1, STAT3, STT3A, STXBP1, STXBP3, SUCO, SUGCT, SULT1A1, SULT6B1, SUZ12, TAF1, TAF1A, TALDO1, TBX20, TCAIM, TCF20, TCHH, TENT4B, TERF2IP, TEX30, TF, TG, THADA, THRB, TMC1, TMCC1, TMEM254, TMEM63A, TNNT3, TOP2A, TOP2B, TP53, TPK1, TPM3, TRA2B, TRAPPC13, TRIM24, TRIM49B, TRIM52, TRIP10, TRPM3, TRPV2, TRPV4, TSHZ3, TSLIG3C, TSPAN13, TTC21B, TTC27, TTC39C, TTC8, TTLL5, TTLL9, TUBA1A, TYK2, TYW1B, U2SURP, UAP1, UBAC2, UBAP1, UBE2Q1, UBE2R2, UBR1, UBR3, UBR5, UGP2, URB1, USP34, USP38, USP9X, UTP25, UTRN, VEZT, VGLL3, VLDLR, VPS13A, VPS72, VSTM1, WAC, WASL, WDFY3, WDR11, WDR13, WDR64, WNK1, WRN, WWTR1, XPO7, YBX3, YOD1, YTHDC2, YWHAE, ZBTB41, ZCCHC4, ZFP36L2, ZMYND8, ZNF24, ZNF799, ZPBP2
Column: pone.0210891.s006.xlsx-Diag_N29_indels-Genes
Caption: NEONAB data variants, filtered.(XLSX)  Click here for additional data file

Genes (460): AAGAB, AASS, AATF, ABCA12, ABCA13, ABCA6, ABCD3, ABCF2, ABL1, ABL2, ACAT1, ADAMTSL4, ADCY9, ADNP, AGR3, AHNAK, AKAP1, ALDH9A1, AMHR2, AMTN, AMZ2, ANKRD13C, ANKRD49, APH1B, ARB2A, ARHGEF7, ARID4A, ARIH1, ASAH1, ASAP2, ASCC3, ASPH, ASXL2, ATP2A2, ATP2C1, ATP8B4, ATR, AXL, B3GALNT2, BAG6, BAX, BCAS1, BCL11A, BCL9, BCLAF1, BDH2, BEND7, BIRC6, BLM, BLOC1S2, BLTP1, BLTP2, BNIP3L, BOLL, BRAF, BRCA1, BRD2, BRWD1, BTNL9, C19orf53, C9orf78, CACNA1E, CACNA2D1, CAD, CADM2, CALD1, CAMSAP2, CBL, CCDC28A, CCDC50, CCDC88C, CCDC91, CCNL1, CCNT1, CDC73, CDKAL1, CEBPG, CEBPZ, CENATAC, CENPF, CGNL1, CHD2, CHD7, CHD8, CLTC, CNOT4, COG3, COG5, COL11A1, COL5A2, COPS5, CPLANE1, CREB3L2, CREB5, CRTAP, CRYZ, CSKMT, CTNNB1, CUBN, CUL5, CYP4F22, CZIB, DAP3, DARS1, DAZL, DCLK2, DCST1, DDX17, DDX55, DDX60L, DHX9, DICER1, DNAH9, DOCK4, DPP10, DSG2, DSP, DST, DZANK1, EBAG9, ECD, EHBP1, ELF4, ELMOD2, EMB, EP300, EPB41L2, EPHA7, ERGIC2, ESCO1, EXOC2, FAF2, FAM120A, FAM13A, FAM50B, FANCD2, FAU, FBN1, FCRL2, FCRL3, FGD3, FGFRL1, FHOD3, FIP1L1, FIRRM, FKBP3, FLNB, FNDC3B, FOXC1, FOXN3, FOXP2, FUBP1, FYTTD1, GALNT5, GFOD1, GIGYF1, GIGYF2, GLMP, GNG7, GON4L, GPR25, GPRC5C, GRHL1, GRIK2, GRM1, GRN, HADH, HAX1, HBP1, HES1, HEY1, HHLA2, HLA-DRB5, HMCN1, HNRNPA2B1, HNRNPH1, HNRNPU, HOOK3, HSP90AA1, HTR2A, HTT, IFT172, IKBKB, IL7R, INPP5B, INSIG2, INTS7, IQCK, IRS2, IVNS1ABP, JCAD, JMJD1C, KARS1, KAT2B, KATNBL1, KHDC4, KIAA1549, KIF1B, KLF11, KLF7, KMT2C, KPNA2, KRABD3, KRT1, LAMC2, LARGE1, LCN2, LHX9, LMO7, LRMDA, LRP10, LRP4, LRPPRC, LRRC40, LSM12, LTN1, LUZP2, LYST, MAN1B1, MAP4K3, MARCO, MASP1, MBD4, MBNL1, MCL1, MCRIP1, MDN1, MECP2, MED12L, MED13, MESD, MINDY3, MIS18BP1, MLLT3, MRC1, MRPL13, MS4A6A, MSH6, MSR1, MYBPC3, MYC, MYCBP2, MYL6, MYT1L, NAA16, NADK, NAMPT, NCKAP1, NEB, NECTIN4, NEDD4L, NELFB, NF1, NFATC2, NFATC3, NFIL3, NFKBIZ, NLGN1, NMD3, NOP58, NPM1, NPR3, NR1H4, NUDT5, NUFIP2, OAT, OAZ1, OGDH, OPN1SW, OTOGL, PARP11, PATJ, PCDH15, PCM1, PDAP1, PDE4D, PDE8A, PGD, PHIP, PHLPP1, PHLPP2, PIP5K1A, PKHD1L1, PLA2R1, PLEKHG1, PLEKHG5, PLEKHM1, PLK2, PLK3, PLRG1, PLSCR1, PNISR, POLDIP3, POLH, POMP, PPM1B, PPP2R5A, PRCC, PRDM2, PRDM5, PRG4, PRKAR2B, PRKDC, PRMT2, PRMT3, PRRC1, PSD3, PTGDR, PTH2, PTPN14, PTPN4, PTPRC, PTPRK, PYROXD1, QKI, RAB13, RAB23, RAB4A, RABGAP1L, RALGAPB, RAVER2, RB1, RBL2, RBM33, RBMXL1, RFX7, RFX8, RNF5, RNGTT, RO60, ROCK1, RPA2, RPAIN, RPS21, RPS27, RPS6KB1, RUNX1, RUNX2, RXRA, RYR2, S100A2, SACM1L, SAMTOR, SCN8A, SDHC, SEC24D, SEC63, SELP, SERPINB8, SESTD1, SETX, SH2D1B, SH3TC2, SHCBP1L, SIPA1L2, SIRT5, SLC11A2, SLC12A2, SLC19A2, SLC23A2, SLC25A13, SLC25A40, SLC35B3, SLC35G2, SLC38A2, SLC39A4, SLC8A2, SMPD1, SNX10, SOAT1, SOD2, SPANXN2, SPEN, SPTAN1, SPTBN1, SREBF2, SRGAP3, SRP14, SRPK2, SRPRB, SSH1, STRA8, STXBP1, STXBP3, SUN3, SUZ12, SYT13, TAF15, TAF1B, TALDO1, TAS1R1, TBC1D23, TBC1D3I, TBK1, TBP, TBX20, TCAIM, TCF25, TCF4, TERF2IP, TFAP2B, THBS2, TIGD3, TM9SF3, TMED9, TMEM150C, TMEM254, TMEM63A, TMPRSS15, TNKS, TNPO3, TNRC6B, TOP2A, TP53BP1, TPMT, TRAF2, TRAPPC9, TRIM37, TRIM4, TRIM71, TRIP11, TRPM7, TRPV4, TRPV5, TSC1, TTC21B, TTC39C, TTF2, TTLL5, UACA, UAP1, UBAC2, UBE3C, UBR2, UBR3, UBR5, UGT2A3, ULK4, UNC80, UTP3, VPS13A, VPS54, WASHC4, WASHC5, WNK1, YY1, ZBTB41, ZEB1, ZFAND4, ZFP36L2, ZFP64, ZNF138, ZNF292, ZNF385D, ZNF397, ZNF845, ZNF92, ZNF93, ZNRF3, ZSWIM2
Column: pone.0210891.s006.xlsx-Diag_N36_indels-Genes
Caption: NEONAB data variants, filtered.(XLSX)  Click here for additional data file

Paper: PMC6375556 (part 2 of 4)
